Paper: PMC12700541 (part 3 of 3)
Gene lists read by software from the paper's tables and supplementary files (Rummagene). Names were converted to human gene symbols, whatever the organism studied; row order is not kept.

Column: jci-135-188924-s267.xlsx-MCC13-callout
Genes (10): TGIF1 TGFB2 HES1 ID3 SMAD3 ETS1 JUN TGFB1 TGFBI SMAD7

Column: jci-135-188924-s267.xlsx-MCC26-up
Genes (738): PTCD2 BPGM ZNF532 AKT3 MTHFSD CMIP DCP2 PTPN3 UNC93B1 LSM3 SUCO ME3 TBK1 RAB23 MSRB3 CCNB2 WFDC2 PDE5A FBLIM1 TMEM106B GSTM3 CPVL ZDHHC7 SMARCA4 HMGXB3 PLXDC2 POGZ TUBE1 MECR ISL1 DKK3 CITED2 PAN3 MED7 GOLGA8B CBLB TGFB2 RPL27A VAPB PKP4 RPP30 DTD1 NDUFS5 TCIM NRBP2 SEC22A MITF LMAN1 MED14 NAPG CDC42EP3 ZNF503 MYH10 ATP5PO COPG2 MAT2B MR1 KIRREL1 FOXC2 BRPF3 CCDC81 ENPP6 GNG4 HOXA2 BAMBI L3MBTL4 KRR1 CLINT1 LYPLAL1 MRPL33 HSPA2 PDE4DIP GLRX UGGT2 ECM1 HPS3 ADORA2A HECA TMEM67 PRKD3 EPS15 OXTR PHF19 CDC27 CDKN1B NF1 HSD17B4 TLE1 DPH6 ZNF217 OGFRL1 NFIL3 TLN2 SSPN TRUB1 NKX2-2 BNIP2 ISCA2 ZFYVE26 PARK7 MAPKAPK2 LPP NFIB UAP1 LEPR MED13L LTBP1 LONRF1 SEPTIN7 STC2 NFKBIZ ARF6 HUS1 VGLL2 AMN1 GCC2 CALM2 PTRH2 EXT1 IVNS1ABP SEC13 NEK7 BCAR1 TMEM170B DUSP1 HELLS U2AF1 MSX1 ANKRD28 ZNF281 CLDN11 UBE3C LAMA5 SPEF2 ZBTB26 IER5 PEF1 GRPEL1 BID SCAF8 THEM4 ACTR1A CD1A SELENOP SLC4A3 NUP155 SLC44A3 GLOD4 TMX1 DYRK1A MRPS24 TAF7 UNG TSLIG3A RITA1 NIPAL4 FMN2 SEC61G PDLIM3 ARFGEF1 CLEC3A DARS1 HECTD2 LRSAM1 MTSS2 NDUFB3 DRC8 NDST1 RICTOR ZNF516 RASSF9 ATP11A TNIK TMCC2 PLCB1 EIF3K VPS13C HEY2 TTYH3 SLC38A6 GAS1 CERS5 ARV1 IGSF10 PIM1 FOSL2 BMP4 ATP9A SNRPB2 SPOP ARL9 CRISPLD2 TARS1 MMGT1 SORL1 CD46 NFATC2 GNA14 STEAP1B SACS FANCC EXOSC2 PVR DACT1 HACL1 AFAP1L2 CDK2AP2 CDC40 CAPZA2 NOVA1 NR4A1 UGCG THOC1 STK4 STAMBPL1 ATXN1 LEPROT VLDLR KCTD3 SERINC2 PRCP SHISA4 NADK2 AMACR F3 MAST4 UBL3 MX1 CAVIN2 AK6 PRPF18 GSK3A ELL2 SNX19 FIBIN COL4A1 REV1 C2orf68 CTSO GPBP1 MFSD1 DHX35 ADA C12orf60 ZNF395 DAB2 GPCPD1 NEDD9 SMAP1 KCNG1 YPEL2 MIIP NAB1 ZFP1 RUNX3 HEG1 EZR ITGB1 EVA1B ATP8B1 DUSP23 KCMF1 FRMD8 WDR44 ADCYAP1 SOCS5 F2RL2 USP24 TSNAX ARSK DDX60L AP1M1 CDC42BPA COG2 TAX1BP1 NUP160 INHBA SRP14 RHEB UTP15 CCN1 E2F2 ETV3 HS3ST3B1 TSLIG3B CDKAL1 PDRG1 MKKS EBNA1BP2 RIPOR3 ASRGL1 CYP1B1 RAB12 ATP8B2 WSB1 ID1 GATA3 DLX1 KLF6 TLE3 SF3B2 SIKE1 RPL39L PSMD6 TPCN2 PSMB7 SLMAP POFUT2 ZFP64 DOCK1 PLA2R1 GPC5 TTC12 RASAL2 LARP6 TXN ARHGAP29 UMPS RPS24 CCDC50 SLC38A4 UNC13B MSL3B PARD3B FOSL1 MYBL2 KLHDC4 PKDCC DCBLD2 LURAP1L NOG ENAH LAMC1 CPSF2 SRSF2 NAV3 ACSL3 TBCEL STARD4 SUGCT GPATCH4 CDK1 PLXNA2 PPP1R9B FAM89A GATA6 ACTN1 RYK MED21 CRAT MYSM1 FBLN1 HS6ST1 CLIP2 IGFBP4 PINX1 LSM14A SCP2 PNPT1 SETBP1 EVA1A POLA1 COPS8 LHX2 ZNF32 FAM3C SNX9 SMAD6 SLC38A2 RAB14 BMAL2 PNMA2 MYH9 ANKH SGK1 RNF122 FNBP1L SREBF1 E2F8 SLC35A5 PSMA6 CXCL14 SRBD1 GADD45B TBX19 MAP4K3 WNT2B C14orf132 TEAD3 GORASP1 FRMD4A MYL12B CDH8 LMBRD1 AMIGO2 ADAM9 UBE2V2 ZFAND5 HAAO GM2A METTL13 WIPF2 SH3GL2 CIP2A TAB3 NOTCH3 CUL3 RRP15 C11orf24 BCL9L ANGEL1 SLC29A4 DLX4 TNRC6A SESTD1 PRH1 MYO6 RAB6B ARHGAP5 WDR86 TJP1 SMC5 MRPS23 COQ7 RPS14 FCHSD2 CAVIN1 CAMK2G ANKRD33B IRF2BP2 TNS3 STX8 URB2 NPIPA5 RBM39 SUPT3H ADCK1 SOX9 PREP BDKRB1 USP42 MEX3A MCFD2 CSNK1G3 HLX GPATCH8 TIMM21 GABARAPL1 RRS1 EIF6 BCL10 TBX18 TFAM PDK1 VTI1A CCDC138 CORO1C DLD NARS1 MT1X KLF9 ITGA11 RGS9 RFC3 NCOR2 NEDD4L VCAN DIS3L2 CTNND2 TSLIG2 TNC MDFIC NUF2 TTI1 ITGA4 UCK1 CPA4 CYRIB PITRM1 SCMH1 SLC25A26 RCAN1 SLC2A12 FN1 SULF2 CSTF2T RPL23 AP2S1 SP4 PFKFB2 ACSS1 ANKS1A IGFBP3 PGRMC2 MRAP2 KRT80 C1orf53 SPRTN LAMA4 VPS37A EHD3 PIGK STK17A CTNNB1 CCDC71L ERRFI1 VPS33B RRBP1 RPLP1 CTBP2 COL8A1 CCT3 CEBPB CAPN1 ITGB5 IER5L ADAMTS15 LIFR BIRC5 LRRC8C VPS13D CLEC2L TMEM26 ZNF407 MMADHC GORAB SMNDC1 RALA RABGGTB MON2 FAM50B SUMO3 DDX47 DOCK8 COMMD9 GNB1L DUT MTMR2 MINDY4 MRPS33 NR2F2 SYNE2 RXRA CDC5L DISC1 CDIN1 SAV1 PLAU AK4 BCL6 FAH HAUS4 SLC25A51 SALL4 LUZP1 EXOC6 NSMAF HOXA4 IRX1 PRKCE SPMIP4 ASB6 IFNGR1 FRMD4B MPDZ SIRPB1 CDC73 POLR2B ARHGAP10 R3HCC1 TBL1XR1 RGS4 ZNF608 SLC9A6 MED30 SMIM13 RPS23 DDX20 NFYB ATG16L1 TXNL4B RAB32 DISP1 ZEB2 FERMT1 RNMT ZNF496 ST7 ZNF691 MALSU1 PPP1R3D YPEL5 THRB EDN1 TRIM56 PMAIP1 ZWILCH SPRY4 AVEN ADRA1D CRIM1 GMNN LOXL3 FAM185A OTUD1 VCF1 APOL2 PDCD6 ZFP36L2 MYO10 COL26A1 ASXL1 USP47 DDHD1 OXNAD1 MAP4K4 C12orf75 PRRX1 MTCH1 VEGFA RSU1 GREM1 COL21A1 PFDN4 IFI16 ST3GAL4 MATCAP2 TMEM51 STBD1 SYDE2 PLGRKT MAP3K7CL PXDC1 NEURL1B UQCRHL BABAM2 RNF141 CREBBP SOWAHC SIPA1L2 CTIF HEBP1 GOLGA4 ANKS6 ANKEF1 SVIL ALDH1A2 CDON BANP MPHOSPH6 ISLR PTPDC1 GSTA4 KCTD18 MAF GADD45A CCDC74A MEN1 TXNIP OPA1 COX4I1 BDNF OVCA2 IFFO2 FSCN1 SNX6 NDNF CCN2 EFHC1 RPRD1B NACC1 PEAK1 WASF3 EEF1A1 SPSB1 ZBTB18 TARBP1 SBSPON STAT1 GMPR THUMPD2 FEM1B MTR GCLM UBE2T ARPC5 NPR3 GADD45GIP1 LAMP2 AEBP2 PHLDA3 CDH11 PPP1R14C TTC8 CAV1 AHI1 SUB1 IL7R CNRIP1 TOX2 ABHD13 SMURF2 RGS3 SERINC3 MTRF1L SLC2A10 PRAG1 IL6ST GNA13 ZNF362 TGM2 NSUN7 JAG1 SNX13 MPLKIP CDKN2B TES PLA2G4B CLCNKA TADA1 SMYD2 MTMR10 TPM1 TMEM270 WIZ MARCHF6 TPST2 GPX3 ADRB2 ECHDC1 DUSP6 HCCS TACSTD2 KRT8 CHMP4B CTDSP2 ENTPD4 PDE4B

Column: jci-135-188924-s267.xlsx-MCC26-down
Genes (742): IL13RA1 SEPTIN9 CAPZA1 SLC44A3 DNTTIP1 NGF IGF1R EXTL3 ANKRD34A BLVRA TIGD1 CASP7 CCN1 ZMAT3 YOD1 STX8 GNPAT VPS13C EDRF1 NPAS1 SYS1 DNTTIP2 NFIB AGAP1 TRAK1 ZBTB18 SVIL LACTB SLC1A1 PRKCH DOK5 SEC22B GRAMD2B SMARCE1 GPI ACAA1 TRIM8 DCBLD1 SPEN ATG2A TNFSF4 CDCA7L TFB2M MLLT10 OSER1 PHYHIPL BZW1 SCG2 KATNAL1 ABHD17C AVEN DAPK1 ENSA WLS TPR AMOTL2 NDUFV2 MAP10 ZWINT COG1 PIGM SPC24 CLDN23 TUBD1 DYM SEPTIN11 TMEM140 SCAF8 MKI67 RPL26L1 SEPTIN10 MTLN CDIN1 PPP1CB PCED1B EFEMP1 RHOQ OSMR SNAP47 TGDS ATP9B LCMT1 PAWR SCARB1 S100A11 SEC11C TPX2 PLK2 MTPAP MRS2 FNDC3B LSM10 FHIP2A FHL1 KIF18A ZNF326 DMRTA1 G3BP1 DIRAS1 NAA20 CAV2 IRS2 CHMP1B RBM24 TESK1 CALD1 MIER1 TMEM170B MET NLK CDH20 ACVR2A PRKD1 MGST3 HDAC3 TNS3 CD55 RBM43 IRS1 LPP L3HYPDH FBXO9 PPIF EEPD1 VPS39 EIF4B CD1D TMEM47 EMC7 SEMA5A ERMP1 ST3GAL5 AKIP1 RERE MKLN1 ATOH8 VCPIP1 DHX40 SLX1A SHE EIF4E3 CWC22 RPUSD4 EPG5 TUT1 STK38L ANP32A SDC3 TFB1M THUMPD3 NCAPG2 USP9X AQR TSC22D2 DHX36 GRPEL2 CENATAC RIMS4 ATG7 FOXRED2 UQCRHL SAMD9 SPINK2 SRP9 GLUL NCK2 FLI1 TMEM167A BOD1 ENPP4 ATPAF2 SIRPA RAB8A MN1 HHAT GLRB NPR3 H3-5 DPY19L2 C16orf95 CTR9 TOMM20 ARHGAP28 RAI14 MAGI1 COLGALT2 EFHD2 SLC8B1 SMC4 ALDH7A1 WNT2B ZNF618 SLCO5A1 ZW10 ARHGAP29 TRIM38 RUNX2 GLI3 ABHD6 PLAAT1 ELL2 ANXA5 BACH1 IRF2BPL MED10 THBS1 OGFRL1 FBXL7 TK2 CYTH1 TP53BP2 ST6GALNAC5 SCAND1 PALM2AKAP2 ENO1 FST LRIG3 TWIST1 RANBP2 MARF1 RBMS1 HIVEP1 EFR3A MKKS ALCAM MTFR2 GLS BMP2 WWTR1 SLC25A44 MBNL1 CNDP2 NDUFA12 CTNND2 SNX19 RPAP3 CHST10 RIN3 PYGL LIMK1 CDYL2 IER5L BCAM ABHD10 RYK HOXA4 LCLAT1 CEP63 RHBDD2 TMEM26 HMCN1 CROCC KLC2 EGLN3 TGFBR1 BANP CCDC82 BABAM2 ACOX3 PGBD5 CEP250 HIF1A NTMT1 CDK18 NCALD NDC80 PDK2 ERCC6L2 RHEB MED27 PTP4A2 TOMM7 TRAF3IP3 LLPH VCL ENTPD4 SMC3 TSNAX IPO9 TMEFF2 C11orf68 TXNIP SUCLG2 HNRNPA3 TNFRSF11B LAMA2 IRF2 TIMM17A KIAA1586 ALDH1B1 PRSS23 SLC25A38 AKAP8 PECR CLDN1 ZC3H18 UBE3B TASP1 HELZ WWC1 CDH4 SCYL1 BUB1B BTBD3 PHIP RMDN2 USP40 PARP10 TTC13 ALG14 PKDCC NEDD4L DYNC2LI1 ADPRM PABPC4 MICAL2 MTMR9 TBC1D5 USP30 RAB2A TOP2A PTGES SNX27 CDC42EP3 CBR4 YJU2B BMP4 IER5 PARD6B ARHGEF19 ETS2 FZD2 ADAM10 CELF2 PRKCA SLC6A6 AGK NAGLU ADCY9 USP12 MRPL14 OLFML2A HSD17B7 RAB20 C1orf52 PEX26 MRPS6 PARP6 RAB3B STRBP RIPK4 AKAP5 CXCL12 ARL4A MAEL CD1A ZNF281 HNRNPR UBL7 SLC38A4 RRP1B COL9A1 TCIM ARHGAP21 LRBA PMAIP1 CPT2 SMIM12 CNN3 BRMS1L JUN VTA1 ZNF148 SLC25A33 POC1B GPRC5A VIM ZFP36L1 SYT17 MRPL36 ECH1 SRFBP1 SULF1 CDPF1 HTATIP2 SALL4 MAP3K20 CFDP1 HEXB HUS1 TNFAIP3 PLAU RPL22L1 CAMK2N1 SNAI2 HTATSF1 CDKN3 TOP1 OTULINL SORBS1 GTF2A2 PSMD7 PPP1R3C CLUL1 STRN ITGA2 PHACTR1 YTHDC2 RPL11 ATP13A3 PDP1 FOXP1 ATG5 FAT1 RALGPS2 SLC8A1 CMTR2 CCZ1 CIPC UBR4 HSPA8 MSI1 ZNF516 PTPRJ BDKRB2 MAGEB2 ROCK1 TRIM35 PTBP3 STOM CIC MTUS1 PLXDC1 CHD2 GFPT1 PREX1 JAM3 ZDHHC21 GLRX EXD2 PPP6R3 IFI16 UACA NIPAL4 PRNP AKR1E2 TMEM178A KDM5B FOSL2 TIMM22 JPH2 STX16 NR3C1 TBC1D23 THBD SETD4 LARP4 ETS1 AIF1L POMP HMGA2 ROR2 KIF14 RPL7 ADSS2 THG1L DUSP23 SIPA1L2 RAP2A HERPUD1 SLC67A2 LYPLAL1 PRIM2 CEP152 SEMA4F PARP12 HOXA9 DPH3 AMACR PYGB TRMT1 AKAP13 MCTS1 SGIP1 DSTN CCND1 CUX1 HIVEP3 GPATCH2 CFL2 ANXA6 EVC CEP41 LIPA SYF2 SFRP4 SLC17A5 HEG1 CKAP4 VPS13A MEMO1 GTF2H2C VCPKMT GTF2H5 COMT FLNB COL5A1 TSHR TTC33 FBXL18 MRPL19 AAGAB RBM22 PNPLA8 LPAR1 FAM107B TPM1 TRIM32 KCTD20 CASP8 PTPN1 GSTP1 CREB5 NDST1 TXN2 SMAD3 LINGO1 PRP4K RRAGA GOLGA8R MAGOHB MALT1 CALM2 DUSP5 COPRS RCOR3 PCSK1 CCDC14 FAM220A PARVA SPRED1 NOPCHAP1 RBBP8 C8orf48 TSR1 RIPOR3 ABCD3 MAP3K1 ATG2B NAV1 TRAF6 PCGF5 RNF145 ITGB3 TVP23C KLF6 DLX2 TCOF1 EPHA4 CENPC NAP1L1 BMAL1 RPS21 MARCKS MCFD2 CYRIB PKM RTKN2 NID1 BBX EPS15L1 CEP55 SYNM PRDM15 SMARCA2 TRIM25 BASP1 INTS13 NBEA SHLD1 TM9SF4 SNX14 EBNA1BP2 UBE2D4 ZNHIT6 SH3BP4 LRRC17 TAF1A FAM50B ITGB2 ITPRID2 MAD2L1 NFATC2 RIN2 ANKRD33B PFDN4 TGOLN2 TNPO1 METTL4 COL6A3 EPCAM ANKRD28 PRKAR2B TLE3 STXBP1 SC5D PEF1 TSLIG3A EPAS1 GTPBP8 RSPH3 ERGIC1 KHDC1 KRT18 MAF ATL2 RALY SRPK1 NKX3-1 STARD3NL RGS7 SNRPD3 NIPBL TMEM170A TGFBI LANCL2 CEMIP2 RAD1 UCHL1 SLC35B1 TBX18 CRABP2 LSM8 STXBP5 LSM5 DPH6 GNS SNX5 NT5E IDNK CCDC34 TOP2B F2R MOXD1 PTN TNFRSF19 C7orf25 ATPSCKMT ANXA2R NUF2 SCUBE3 EXOC3 COX7C PDE3A ADA SMG7 PELO KCNMA1 AREL1 TBC1D22B CC2D1A CSF1 C14orf93 AASS TRIO PDE4B ZFP36L2 ANXA1 CDK13 KLF13 TGM2 CDC20 EEF1G FANCC RAB6C ATP1B1 KCNT2 CUL4A MYO1B FMN2 PLEKHG3 ANKEF1 COL18A1 CDC42EP2 MGP AKAP12 DHRS3 EPRS1 MYSM1 MBNL2 COL8A1 FH AMD1 EML4 PIM1 UGT3A2 ID1 FIGNL1 EMP1 IQGAP3 EFCAB11 ZNF703 RELT GNG2 GTF2I LIFR NFE2L3 PIK3R1 COMMD7 HSD17B2 FEZ2 PIGC MSL3 VEZF1 HSBP1 PARD3 HINT3 JADE1 HBS1L CENPF ZZZ3 TARS1 SOD1 SDK1 RPL38 WDSUB1 NDUFS8 CNTRL RLIG1 ZFP64 ZMAT4 CAPZA2 ZMYND8 AP1S1 HNMT MRPS35 CEP78 TRIM58 XYLT2 GSE1 GFRA1 PRKAA2

Column: jci-135-188924-s267.xlsx-MCC26-overlap
Genes (433): TM4SF1 SULF1 SMG6 FAM89A DOK1 PPM1H FHL2 SYNPO SH3RF3 BMP4 HRH1 GRAMD2B LIMS1 CSRP1 ATRNL1 COL4A2 TGM2 DNAJB6 MCL1 FOXN3 TNS3 PACS1 NTM CYTH3 PRKCE RNF216 STK32B S100A10 DISC1 BCL3 RERE HOPX ST6GALNAC3 HIP1 UPP1 LMOD1 ANXA2 RAPGEF4 HES1 FRMD4A RAI14 DKK1 RASSF3 ST7L GNG12 PDGFC CD1D SCHIP1 EYA2 COL1A1 TOM1L2 DMD COL16A1 HOXA7 DST PDE4DIP EXT1 EGFR PRKCH IGFBP7 PRKAB2 BICC1 DDX47 RHOBTB3 AHRR MEF2D NCOA7 SHB FLT1 FOXC2 NFKBIA AOPEP SSH1 KSR1 CYP1B1 EPHA2 HTR1D SGK1 KCTD10 PLD1 APBB2 OCLN DAAM1 CCDC80 RAB30 DDAH1 VMP1 AFAP1 ITPRIPL2 DDR2 PPFIBP1 KANK1 NUAK2 LIMA1 PKIG PRRX1 ZNF217 RGS5 TUFT1 STX10 TMEM178A HOXA3 ARHGAP17 ACTA2 TOX2 NEK7 PTPRK FMN2 MCC COA1 TENM2 IFI16 JAG1 SALL4 DENND2B SLC7A5 BTD BMERB1 NT5E WWOX ILDR2 PBX1 TLN2 KIAA1217 BFSP1 TMEM170B RAPGEF1 TPM1 SHROOM3 CRIM1 DOCK11 HM13 NEDD9 SH3BP4 MAML2 PCED1B ITGA11 RND3 DAP MYLK ATP8B1 MB21D2 MEIS2 FBN1 DCLK2 RHOBTB1 ERRFI1 ERGIC1 VPS13D PRUNE2 TXNRD2 TPM4 LPP PRICKLE2 PGS1 RIN2 HMGA2 LASP1 TSPAN2 PTTG1IP LAMA4 PALLD ST7 POLR3GL CDK6 RIPOR2 CHN2 TOX PRKAG2 PRKCA TPCN1 CITED2 KRT8 ZDHHC7 NIBAN2 STRA6 IGF2BP3 TRAF1 ARHGAP35 LEPR RGS9 SORBS2 FOXP1 MBNL1 EPAS1 RUNX2 PTPN14 FLNB ANKRD1 CDH13 LBH EHD1 ZNF608 PDGFRL SLC2A1 PHLDB2 DKK3 BABAM2 LDLR ARID5B LAMB1 TNIP1 MET FRMD6 NAV1 AMOTL2 CNN3 PTPRE ARHGEF17 NREP INHBA PRRX2 PDE4B ETS1 PKM PDGFRB CRADD IL6R TANC1 DAB2 SMYD3 DLC1 BMF EGLN1 HMCN1 PTCH1 MTHFD1L LTBP2 SERTAD4 CDC42EP4 GNA12 TCF7L2 MITF CUEDC1 RGS7 CALD1 LRRC8D ATP6V0A1 TAGLN2 ARHGAP6 IL7R C1orf198 HEG1 ATP9A AKAP6 KIRREL1 MYO1E AHNAK GSN PLXNA2 ABL1 CFLAR GALNT2 ALDH3B1 GPC6 PHC2 TNRC18 SUGCT PLCB4 NFIB RGL1 BRD4 JPH2 CYB5A MYOF JAZF1 EHD4 BACH1 DPYSL2 SGIP1 RASGRP3 PRR5L ZFHX3 ABLIM1 OSBPL9 FILIP1L FOXG1 RIPK4 ITGA3 EDIL3 ZMIZ1 HIPK2 GNAQ TXNRD1 BCAR3 FKBP5 BCL2L1 SDC4 IQGAP2 BCAR1 CTTNBP2NL PPP1R12B PTPN1 NRP1 SCO1 LOXL2 TRIO STK40 GARRE1 IRF2BP2 LMNA SLC25A37 SNAP25 SLC9A6 AJUBA ENTPD6 IGF1R MACF1 SEC14L1 ITGB3 NEDD4L DUSP1 PLEC ARNT2 ME3 FEZ2 PHF20 SYNJ2 NFIX NXN NR2F2 RUSC2 PRR16 HDAC9 DUSP10 CUL4B TCF7L1 NRXN3 CFDP1 ITGA1 PXN NRP2 VAC14 HMG20A CAPN2 SUSD1 KLF9 AFF3 PCDHGC3 RUNX1 GLI3 ASAP1 TGIF1 CSRNP1 PCID2 ATXN1 ADAMTS12 SPARC EBF1 PHLDA1 COL19A1 PDLIM1 BTBD3 UQCC1 ERF EPDR1 TGFB2 ANTXR1 DUSP5 POLA2 TRAM2 RARB NIN MPDZ SEC22B TES SLC8A1 MTHFD1 SMAD3 MYH9 TXN2 THADA DCAF5 TMCO4 LRP5 MICAL2 KCNE4 NAV2 WDR70 CDH11 TSHZ1 HHAT NUAK1 SMAD7 RAD18 COLEC12 PIEZO2 CILK1 NEK6 FOSL2 CNKSR3 PDE7B EEF1G SEMA5A IL1R1 TINAGL1 RFTN1 RPRD1B TIAM2 SLC1A3 DGKD IRF2BPL MBNL2 CTDSPL CDC6 LRIG1 METTL4 SOX4 MICAL3 ATXN10 URGCP ITGB5 LRMDA FHL1 NES PMP22 ITPR2 ACTN4 SLC44A3 GTF2IRD1 SUFU SMAD6 ID3 KRT80 ADAM19 ATOH8 ETV6 ENC1 RABGAP1 BCL6 KLF6 NUP93 ADAMTSL1

Column: jci-135-188924-s267.xlsx-MCC26-callout
Genes (8): JUN TGFB2 ETS1 HES1 ID3 SMAD3 SOX4 TGFBI

Column: jci-135-188924-s267.xlsx-UISO-OVERLAP_GENES
Genes (264): MAML2 CSDC2 UBASH3B TARBP1 CHST11 VAX1 NOX3 MBOAT2 SPRY2 SLC1A6 INTS4 CCDC97 BMF ITPRIP FNDC3B ETS1 GPR107 KDM6B KIAA1671 STN1 GK CD55 RELN PNKD ERRFI1 CSNK1E TNRC18 KCNMA1 LIPH SLX4IP NCOR2 PKNOX2 KCNIP1 RPTOR PCDH9 LRRC4C TSHR ETV6 VTI1A NCKAP5 CXXC5 WFDC1 ZNF423 SH2B3 SNX19 CCDC178 FLNB RAI1 KLF9 APBB2 VWA3B ZNF322 BPI BAHCC1 ZNF217 KIRREL3 WEE1 BCL3 HMGA2 KAZN ROBO1 SPC24 RERE SHROOM3 MERTK SOCS1 MCL1 CAP2 ENPP2 RFX2 VGLL4 C11orf86 TEKT1 RGS1 CHST3 PXN CDH11 BHLHE40 ABL1 NRP2 ATP8A1 NIBAN2 INPP5F KCNF1 HIP1 PGPEP1L MIDN POU3F3 EVA1A NAP1L4 DUSP4 PECAM1 PITPNC1 TNR BCAS1 NFIB MDFIC HIVEP3 DHRS3 TGIF1 MACF1 CLEC16A ALK MKNK2 LDLRAD3 SPTBN4 PKD1L1 RHOH SMOC2 TCF7L2 SORCS2 IRF2BPL LHFPL6 DLGAP4 SEMA3F LIF RFFL ECE1 NRCAM ADRA1D KLF6 MRPS2 CD177 PTPDC1 STK32B PPP5C CCDC63 ZMIZ1 PRKCA FBXO39 MGLL VMP1 ID3 MAPK8IP3 PTPN5 SOST ETV5 NRP1 CHRNA9 NOL4L CD2AP SMG6 PGPEP1 ACTL9 LRATD2 XIRP2 IGSF3 SHC3 TTLL11 LSM4 VXN DAB1 CHD9 AHNAK ZEB2 CHRM3 BCAR3 SLC35F6 TLN2 IGF1R ANKRD55 IFFO2 XXYLT1 SLC1A5 GLI3 SMAD7 LDB2 SLCO3A1 PHF21B IRF2BP2 SYCE1L MYLK ITGA2 KHDRBS3 PXDN SCG2 MCC NHSL1 DOT1L GATD3 SPRY4 IL1RN ATXN1 NRG1 FAM174B CDC42EP3 MTHFD1L CNIH3 TEX101 KCTD1 POMT2 IGF2BP3 TRPM3 TNS3 RIBC2 HNRNPF LMNA SPARC PACS1 ADAMTS18 TRIM2 OSBPL6 IL18 TRIB2 INPP5D FGGY MYH9 ANO2 WDFY4 FRMD4A HEY1 PTPA CMIP MRPL23 SPATS2L DUSP16 ERF IL1RAP COL22A1 TSNARE1 PLEKHA1 MALL MEF2D HCRTR2 OSBP2 TENM4 LFNG PPM1H TMEM132C NES SMAD3 ANK1 ETV1 RNF182 COA1 PTPRN2 PLCB1 ATP6V1C2 SPP1 DENND1A STK10 PCDH18 MAN1A1 PRTFDC1 SCARA5 NFIC SASH1 NSG2 NACC2 DDAH1 LGR4 ACOT7 MAP2K3 TNIK PARVB FOXK1 SHANK2 TNFSF4 TNPO1 HIF3A KLF7 TNFSF8 WWTR1 ZSWIM4

Column: jci-135-188924-s267.xlsx-UISO-CLOSEST_GENE
Genes (400): DOT1L KAZN IL6ST ADAMTS18 UBAC1 DDX11 BBOX1 GLI3 ITGB6 CHST3 TLE1 ATXN1 JUNB MBL2 BCL10 ZNF322 STK17A CCND1 KLHL14 PRNP KHDRBS3 KCNIP1 CHRNA9 BCL3 ADRA1D TRIM2 XXYLT1 MKNK2 PXDN ATG16L1 SLC26A5 LHFPL6 MYLK PLPP3 SSBP3 CROCC FAT3 GSDMC PTPN9 GRM7 CD2AP HIP1 BET1 RAI1 NUP35 GJA1 MCL1 NSG2 LRRC18 SMIM24 NOL11 ENPP2 KDM6B IRF2BP2 FGF2 AKR1E2 KLF7 SPP1 ROBO1 SORCS1 FNDC3B SERTAD1 MYH9 CCND2 PITRM1 PRTFDC1 CNIH3 NRP1 NPTX2 PHF21B SPP2 C12orf75 ABCA1 SOCS1 ETV1 CCDC63 OLFM1 SPATS2L TGIF1 TNS4 TIMCC ITPRIP LDLRAD3 SCNN1A ARHGAP29 ANK1 WWTR1 SLCO3A1 TNIK GSE1 SMOC2 PRKCA SEPTIN9 FGFR1 SLX4IP VGLL4 TMEM132E ACTL9 NCS1 ABL1 MARCKS CD177 GUCA2B RFC3 MAN1A1 PLXDC2 CDH11 IRF2BPL LGR4 MACF1 SLC25A24 VAX1 PIN1 CECR2 ZNF219 PPP5C PTPRU MEF2D MRPL23 NTF3 GNPNAT1 ID3 CXXC5 PGPEP1L SCARA5 GLUL CTAGE1 HIC1 TCF7L2 PRELID3B KIAA1755 NME3 NLRP1 GMPR NOL4L DDIT4 CLDN24 SHC3 NFIB SNX19 NCKAP5 SH2B3 CDC42EP3 ARID5B DHRS13 SSTR5 BPI GDF15 GBA3 LDB2 ARHGAP12 PECAM1 CSNK1E NBEA SMG6 UBASH3B C17orf67 NRARP CLINT1 SPTBN4 VXN SPCS3 EDN2 ITGA2 KCNMA1 RFLNA PXN ETV4 DNASE1L3 ABCB5 MDFIC PPP1R26 MAP2K3 PTPA NRCAM KCTD1 CHMP6 SYCE1L EID1 EPS15 LRATD2 SPMIP3 AHNAK TEX101 STK10 LRRC4C RFX2 TLK2 CD83 KRR1 FAM174B IGSF22 ABTB1 POMT2 ANKRD55 F2RL1 SCP2D1 DUSP16 INTS4 ERF EVA1A GK HES1 SPARC NOX3 C11orf96 C11orf86 RFFL HCRTR2 TEKT3 KCNF1 SLC35F6 DLGAP4 BAIAP2L1 KIAA1671 SMAD3 IER2 LSM4 ECE1 HEY1 ZBTB18 ZNF217 MRPS2 CAVIN3 RERE OLFM2 TTLL11 CSDC2 TNR LMNA PKNOX2 SPRY4 GOLGA7B SCG2 BHLHE40 NARS2 TBL1XR1 CIRBP TNPO1 IL1RN NCOR2 FRMD4A LIF PLCB1 HNRNPF DHRS3 EPM2A WFDC1 ZNF41 PARVB VWA3B INPP5F ABHD17A SMAD7 NRG1 PACS1 SPRY2 ZNF366 ADAMTS15 SHISA3 OAT SHROOM3 MAP4K3 FOXK1 EDEM1 TNFRSF1A TRIB2 TGFBR2 GATD3 SMAD2 ZNF423 CAP2 VGF IGSF3 CLEC16A WEE1 TARBP1 ALK SOST TNRC18 TNFSF8 COPRS TMEM130 SMG9 LTBP4 CHD9 NFIA CMIP PHLDA2 FBXO39 ICE1 COL22A1 ETV6 POU3F3 CALM2 IFFO2 NIBAN2 BAHCC1 NHSL1 FAM135B CIBAR2 LSMEM1 ZMIZ1 C9orf50 SPC24 NRBF2 DYSF ZNF469 MALL FLNB CCDC97 PNKD GPR153 CDH4 NRP2 PLEKHA1 TGM2 APBB2 STN1 KLF9 JADE2 KLF6 CLIP4 PALM2AKAP2 KIDINS220 DENND1A ATP6V1C2 METTL2B IL1RAP TTC39C GJB5 SOX2 PCDH18 MED13L DCP2 SLC16A9 HIVEP3 COBL WSCD1 TCP10L ACTN4 MAF SORCS2 JUN SLC15A4 BMF EPHA2 TNS3 RIBC2 STK32B ETS1 SMOX IGF2BP3 C8B TNFSF4 RNF182 LFNG XIRP2 NES OSBPL6 FAM222A RGS1 ABCC12 TMEM87B IL18 MN1 ZSWIM4 AKAP12 RHOH RAP2B CIMIP1 ERGIC1 SESN3 PCDH9 SOD3 HIBADH MRPL33 OTOL1 USP3 DUSP4 PLD5 ETV5 LIPH CD55 PLXND1 IGF1R CLIC4 FGGY HIF3A PLEC SEMA3F SLC1A6 ERRFI1 SASH1 HRH4 PTPDC1 TEKT1 ZEB2 SLC1A5 MSRB3

Column: jci-135-188924-s267.xlsx-UISO-callout
Genes (10): TGFBR2 SMAD3 ID3 SPRY4 TGFB1 SPRY2 HES1 SMAD7 JUN ETS1

Column: jci-135-188924-s268.xlsx-Figure_S2D-Figure_S2D_Expression_of_individual_core_regulatory_TFs_for_VP-MCC_n_4_independent_samples_and_VN-MCC_n_3_independent_samples_subtypes
Genes (29): GFI1 INSM1 SOX2 TGIF1 TFAP2B ZNF217 ATOH1 FOXG1 JUN POU4F3 E2F2 SMAD3 MEF2D JUNB ISL1 SATB1 LHX3 KLF16 MYC TEAD1 SOX4 HOXA7 RARA FOSL2 HES1 ETS1 RARB KLF13 NFIB
